Paper: PMC8207626
Gene lists read by software from the paper's tables and supplementary files (Rummagene). Names were converted to human gene symbols, whatever the organism studied; row order is not kept.

Column: 12885_2021_Article_8377.nxml--TC-BC_patients_no_of_SNPs
Caption: for the BC-TC patients and the control group are presented in Tables 3 and **4**  List of any cancer (and breast cancer) related genes and unique variants identified by individual patients in the control group. The strength of known association of each variant with oncogenesis is marked as known (**), potential (*) or no (no marker)T-1 (3)MUTYHFANCBT-2 (2)ATMT-3 (4)MITFWRNAPCT-4 (6)RB1ERCC4MSR1T-5 (1)T-6 (1)T-7 (3)RAD50FANCAT-8 (2)METT-9 (6)ATRTERTPALB2T-10 (3)BLMFANCCT-11 (3)SLX4T-12 (1)T-13 (3)AXIN2T-14 (3)RAD51CT-15 (1)
Genes (32): ATM ATR BMPR1A BRCA1 BRCA2 BUB1 CDH1 CDK4 CDKN2A CHEK2 DIS3L2 ERCC2 FANCI FANCM FLCN HOXB13 KIF1B KIT MAX NBN NSD1 PALB2 PDGFRA POLD1 SLC33A2 SLX4 STK11 TINF2 TSC1 VPS45 WRN XPC

Column: 12885_2021_Article_8377.nxml--BC_only_patients_no_of_SNPs
Genes (20): APC ATM ATR AXIN2 BLM ERCC4 FANCA FANCB FANCC MET MITF MSR1 MUTYH PALB2 RAD50 RAD51C RB1 SLX4 TERT WRN
